Source: Rummagene, which extracts columns of genes from supplementary tables. Genes are given as human symbols even where the study used another organism, and not in the table's order.

Genes (23): ANXA2, ATP5F1B, C1QBP, CNPY2, FKBP4, G3BP1, HNRNPU, HSP90AA1, HSPE1, HYOU1, ID4, LCP1, NUCLEOLIN, PARK7, PDIA3, PDIA6, PYCARD, RANBP1, SERBP1, TKT, TOMM70, YWHAB, YWHAQ
Column: MOL2-11-337-s004.docx-0-Symbol
Caption: androgen‐sensitive prostate cancer LNCaP cells. Among different ID4 protein binding partners summarized in Table **S1**  Table S1. ID4 binding partners identified from prostate cancer LNCaP cells using a two‐step co‐immunoprecipitaton and mass spectrometry approach  Click here for additional data file

Genes (43): ACAT1, AKR1A1, ALDH1A1, ATAD3A, CKB, CKMT1B, CNDP2, COX4I1, DDT, DLD, ECH1, ECHS1, EPHX1, ETFA, ETFB, FH, FIS1, FKBP4, FTO, GSTM3, HBA2, HSPD1, HSPH1, IDH1, MDH2, MME, MTCH2, MYO6, NDUFAB1, NUCB2, PAGE1, PCK2, PHB1, PHB2, PPIB, PRDX2, PSMB4, SLC25A5, SORD, SSBP1, TTLL12, VDAC1, YWHAG
Column: MOL2-11-337-s005.docx-0-Symbol
Caption: proteins up‐regulated and 34 proteins down‐regulated in L(−)ID4 relative to L+ns cell lines (Tables **S2**)  Table S2. List of significantly up‐regulated proteins in L(−)ID4 compared with those in L+ns cells  Click here for additional data file

Genes (28): ACTN1, ANP32E, ANXA1, ANXA2, CAPN2, CLTA, CRIP1, EZR, FSCN1, GLG1, GLS, HPCA, HPRT1, ITGA3, ITGB1, KRT19, LGALS1, LMO7, MYOF, NQO1, NXN, S100A11, S100A6, SERPINH1, SFN, TGM2, TMX1, VIM
Column: MOL2-11-337-s006.docx-0-Symbol
Caption: and 34 proteins down‐regulated in L(−)ID4 relative to L+ns cell lines (Tables S2 and **S3**)  Table S3. List of significantly down‐regulated proteins in L(−)ID4 compared with those in L+ns cells  Click here for additional data file

Paper: PMC5378613
